Source: Rummagene, which extracts columns of genes from supplementary tables. Genes are given as human symbols even where the study used another organism, and not in the table's order.

Genes (122): ADAR AGRN APOL1 APOL2 APOL4 ATF3 B2M B4GAT1 BLZF1 BST2 BTN3A3 C3AR1 CASP1 CD47 CEACAM1 CFLAR CIITA CTSS CXCL16 CYP2J2 DTX3L EIF2AK2 ELF1 ENDOD1 EPSTI1 ETV7 FAS FKBP1B FMR1 GBP1 GBP2 GBP3 GBP4 GBP5 GCA GLIPR1 GMPR GTPBP1 H2AC25 HERC6 HLA-F ICAM1 IFI16 IFI27 IFI35 IFI44 IFIH1 IFIT2 IFIT3 IFIT5 IFITM1 IL15RA IL6 IL7 IRF1 IRF7 ISG15 ITGA2 LAG3 LAP3 LGMN LIPA LMO2 LY6E MCL1 MX2 MYD88 NAMPT NAPA NCF2 NFE2L3 NMI OPTN PCGF5 PDZD2 PGF PLEKHA4 PLSCR1 PML PNPT1 PPM1K PRKD2 PSMA2 PSMA4 PSMB8 PSME2 PTGER4 RCAN1 RIGI RTP4 RUBCN SAMD9 SAMD9L SAMHD1 SECTM1 SERPINB9 SLC15A3 SLC2A5 SOCS1 SPSB1 SPTLC2 STAT1 TAP1 TDRD7 THEMIS2 TLR2 TLR3 TMEM140 TNFSF13B TRIM21 TRIM22 TRIM25 TRIM38 TRIM5 TYMP UBA7 UBE2L6 UNC93B1 WARS1 XRN1 ZC3HAV1 ZCCHC2
Column: ppat.1002853.s001.xlsx-Sheet1-Ensembl
Caption: [76] includes 130 listed as interferon responsive in the Monash Institute INTERFEROME database [21] (**Table S1**)  Interferon-inducible genes repressed by the E1B 55 kDa protein. Shown are previously identified interferon-inducible human genes that were observed to be increased in expression in normal human fibroblasts infected by the E1B 55 kDa-null mutant Hr6 compared to cells infected by Ad5 (76).(XLSX)  Click here for additional data file

Genes (127): ADAR AGRN APOL1 APOL2 APOL4 APOL6 ATF3 B2M BLZF1 BST2 BTN3A3 C3AR1 CASP1 CCL3 CCL3L3 CD47 CEACAM1 CFLAR CIITA CTSS CXCL16 CYP2J2 DTX3L EIF2AK2 ELF1 ENDOD1 EPSTI1 ETV7 FAS FKBP1B FMR1 GBP1 GBP2 GBP3 GBP4 GBP5 GCA GLIPR1 GMPR GTPBP1 H2AC25 H3-3B HBD HERC6 HLA-F ICAM1 IFI16 IFI27 IFI35 IFI44 IFIH1 IFIT2 IFIT3 IFIT5 IFITM1 IFNA4 IL15RA IL6 IL7 IRF1 IRF7 ISG15 ITGA2 LAG3 LAP3 LGMN LIPA LMO2 LY6E MCL1 MX2 MYD88 NAMPT NAPA NCF2 NFE2L3 NMI OPTN PCGF5 PDZD2 PGF PLEKHA4 PLSCR1 PML PNPT1 PPM1K PRKD2 PSMA2 PSMA4 PSMB8 PSMB9 PSME2 PTGER4 RCAN1 RIGI RTP4 RUBCN SAMD9 SAMD9L SAMHD1 SECTM1 SERPINB9 SLC15A3 SLC2A5 SOCS1 SPSB1 SPTLC2 STAT1 TAP1 TDRD7 THEMIS2 TLR2 TLR3 TMEM140 TNFSF13B TRIM21 TRIM22 TRIM25 TRIM38 TRIM5 UBA7 UBE2L6 UNC93B1 WARS1 XRN1 ZC3HAV1 ZCCHC2
Column: ppat.1002853.s001.xlsx-Sheet1-Symbol

Paper: PMC3415460
